Paper: PMC12630347 (part 1 of 3)
Source: Rummagene, which extracts columns of genes from supplementary tables. Genes are given as human symbols even where the study used another organism, and not in the table's order.

Column: mmc1.xlsx-Stem_cells-Unnamed_0
Genes (1165): SLC25A13, PDSS2, WLS, SRSF10, CHCHD3, RFX7, RPLP0, GSPT1, USP37, ACBD6, UBE3A, MCM7, MAP3K5, G0S2, EPHB3, MRPL39, PRMT1, EIF3D, EIF3I, MPLKIP, LBR, SLC16A7, HNRNPU, LYRM9, DNMT1, PSMD7, SND1, HNRNPH1, PHLPP1, EXOSC4, RPS6, GDF15, KNOP1, MAP3K21, SMARCA5, FERMT1, LIMCH1, RPS14, IGF1R, RSL1D1, IDH2, PAPOLA, RALGAPA2, HMGN2, ZZZ3, ADH5, TCOF1, ZNF23, ACACA, CSE1L, KPNB1, PIH1D1, MRPL11, BRCC3, TCERG1, TP53, SNX5, ST6GAL1, PMS1, NR3C1, FUT9, CTDSPL2, UPF3A, CLASP2, ZNF280D, SRSF9, ADGRL2, SLBP, ATAD5, PRKDC, USP1, PRRC2C, NHP2, AUTS2, LRBA, RPL13A, PCGF6, HNRNPD, FARP1, CBX1, ILF2, TRIR, AFG2A, IPO7, CCT4, APBB2, EML4, BRAF, FKBP3, RPS11, ORC1, YBX1, MRPL41, LRRC8D, PPIP5K2, NAP1L1, MYO1B, PPP1R14B, SRM, SMURF2, NCOA7, CELF1, MATR3, PKP4, PPP1R1B, NUDCD1, FAM184A, ZNF106, DOCK10, FIP1L1, HACL1, RPS27, POLA1, NFKBIA, ATP5F1D, MRPL18, MYO10, CEP128, METTL23, HNRNPAB, FOXP1, NIFK, PDS5A, PTGDR, TUT4, ARID2, LSM6, CTBP2, FBL, AP1S1, CHAF1B, MCM4, PHF14, PDAP1, NAF1, PCBD1, TOMM40, RPL8, RPS18, SMARCC1, EIF4A1, PDZRN3, PLPPR1, ATP8B1, GAR1, HAT1, TRA2B, XRCC5, DOCK1, RBM34, EPB41L3, ERLIN1, SMC6, IFRD2, TUFM, GMNN, ANKRD28, ARL6IP6, VGLL4, TRIAP1, QSER1, STOX2, LSM4, MRPL14, BID, ANP32B, R3HDM1, PSPC1, ARGLU1, TMPO, TIMM8A, SNRPD2, RAD50, NOP56, SLC50A1, DHX36, ATXN7L1, PSMD1, SYNE2, SCAF11, XRN2, DKC1, ELOB, IER2, TRIM28, MYBBP1A, RAB25, SUMO3, DPYD, PPP1CC, RBIS, SF3B5, FEN1, CENPX, PPHLN1, SORCS1, SATB2, CAPRIN1, PPP1R1A, HLCS, RNASEH2C, RNF43, TMEM243, RPS20, CALM3, MPC1, PLXDC2, MARCKSL1, IRF2BP2, HNRNPR, CCL25, NAA25, RPL18, MRPL22, RPS29, ZC3H13, ANKH, HMGA2, NTHL1, ITPA, SCOC, MESD, DDX46, MAGOHB, TIMM10B, RSL24D1, HILPDA, MYB, PRPF19, EIF4B, RFC1, PRPF38B, SETBP1, RPA2, THRB, LSM8, RPL31, NOS2, HES1, RWDD4, RPL12, PTPN4, MAGOH, ARPC5L, BBX, TEX10, AHCY, RASL11A, GON7, SNRPF, HOXB7, BRD7, FCMR, RFC4, MCMBP, TFDP2, PPM1G, MANSC1, PRDX4, CKS1B, SNU13, NRIP1, ITGA1, SMAD5, MTARC1, TAF15, RPL3, LUC7L2, ESRRG, TOMM22, WWTR1, NOL7, BOLA3, TXNRD1, RBM25, OARD1, ESF1, SFMBT1, MRPL23, TSPAN3, PDS5B, TBC1D4, NFIA, LMNB1, L1TD1, LYRM4, RNF186, BCL2L12, ACTN1, RBMS3, WDR76, RPS5, IGF2BP3, MPHOSPH6, RRP15, RPL22L1, NUDT1, CHD2, PRDX5, RPS12, IPO5, TOX, ROCK1, ZFPM2, CHRAC1, TFB2M, BIRC5, RBFOX2, RPS15A, HMGN5, NASP, LGR5, RPL32, HDAC2, HMGB2, SPATA13, SYNCRIP, SRSF2, DEK, LSM3, ALMS1, HOXB3, PDGFC, EIF3H, NUP35, TMEM164, MCM5, STT3B, NUDC, TGS1, HSP90AB1, TMSB15A, EIF3L, CCDC91, CUTA, PARP1, CWC27, PDSS1, FKBP4, MAST2, ASS1, CFAP70, IMPDH2, CXXC5, FHIT, DPY30, DALRD3, TMEM147, CFDP1, PSMB4, PAK1IP1, SLC43A3, CDCA7L, UMPS, GCSH, WEE1, PRDX3, LZIC, NUCKS1, KRT18, RBM26, MRPS7, SORBS2, PRPF3, ELF2, CDK4, RFC2, BRCA2, ATAD2, SNRNP70, TRA2A, SENP6, THEM6, TXNL4A, NPM1, PPIC, PSMG4, RUVBL1, SELENBP1, EFNA5, PEBP1, HOXB4, HSD17B12, CDC37, LCLAT1, GTF2A2, LSM2, RP9, ACIN1, USP10, NXT1, MRPS24, TRIM37, PTBP2, ZNRF3, RNPS1, KANK1, ERH, HNF4G, RPS4X, TCF12, PRPF40A, PSMA7, YBX3, PPIB, RTN3, ARHGAP24, EEF1D, CDC42EP1, SPTSSA, CHP2, PSMG1, RPA1, WDR12, PIGR, PNN, TMSB10, CACNB2, ACO1, SREK1, ATIC, RSRC1, GNAO1, RPL24, RPS10, RPL17, LRRCC1, TAC4, ATR, AQP1, TPR, DACH1, TLN2, PALMD, PBDC1, SNRPG, CEP83, HSD17B2, ZNF644, EIF4A3, NUCLEOLIN, SFXN1, MTDH, DDX39B, RPL37, GALNT13, PTTG1, EIF3E, TIMM50, PLAAT3, NPM3, MIF, ZNF638, MRPL20, DUT, ST3GAL5, FANCC, NEO1, RPS23, MGAT5, RPL11, IGSF11, SSB, RPS13, PRRC2B, RTF1, EZH2, SH3RF2, PIN1, GPC4, MPHOSPH8, SRPK1, RPS16, RIF1, TMA16, HMGN1, BRK1, PITPNC1, RPS8, RNASEH2B, RICTOR, SUCLG2, HIKESHI, MRPL28, TAF1D, MORF4L1, RSBN1L, MRPL4, ADGRG7, ZMYM4, STAG1, CCAR1, HSPA4, RPS7, OLFM4, CCND2, SNRPD1, GNA14, DERL3, RNF151, ZNF746, FAM111A, NFIB, ADGRA3, SMC3, BCL11A, DTYMK, MBNL2, ATP5MC2, ZCCHC17, SEMA3A, URI1, CARHSP1, NDUFAF3, UNC13B, IVNS1ABP, URAD, SMC1A, TFDP1, MRPL57, MRPS26, CBX5, SKA2, RIOK2, STK38, RBM39, ATXN10, DERA, SIVA1, TIAM1, NENF, HMGB1, RPL23A, RBBP4, MAML3, SRSF3, CASP1, RPL26L1, FDPS, SFPQ, RPL6, FGD4, NQO1, STARD13, PTPRD, ZSWIM5, TM9SF2, ASRGL1, UCHL3, TOP2B, EWSR1, SETD5, SLC4A4, NCBP2, SNRNP25, SHROOM3, ZNF593, AARSD1, HOMER2, HNRNPA2B1, FOXN3, SPTBN1, PHB1, LRPPRC, BTG2, FABP7, RAB13, FBP1, ERP29, SUPT16H, CENPV, UTRN, SRRM2, IQGAP1, CDX2, NUBPL, EEF1E1, NSD1, KCNJ3, ADGRL3, POLR1H, LUC7L3, POLD3, CELF2, DTL, MRPS16, VRK1, TRABD2A, ELAVL1, GMDS, RPS21, PTPN14, SSR4, METTL9, MDN1, KIFAP3, ILF3, PPP2R5E, CACHD1, MRI1, SEMA5A, B4GALNT3, NARS2, TCP1, G3BP1, NLN, RPLP1, SNRPD3, ARHGEF28, CEBPD, EID1, SINHCAF, THADA, DRAP1, PSMB5, ANKRD26, GLRX5, GSTM3, NPAS3, CD320, CERS6, UBA52, STK10, NUTF2, PLEKHA5, MCM3, RBL1, TMEM126A, SULT1C2, PTPRA, HNRNPC, HLTF, S100A10, RAD51B, BCLAF1, MMS22L, RFC3, RPL14, UBE2E3, PPARG, PPID, ZNF618, CCT7, TRMT112, CHEK1, PBRM1, TECR, EIF3M, PDZK1IP1, RRM2, SLC38A1, PSMA3, ROBO1, AURKAIP1, RRM1, POLE3, KIF5B, DDX21, SELENOW, MYCBP2, UCHL5, ARFIP1, MLLT10, RPL29, DAZAP1, AOPEP, AKR1B1, PPIH, PRKAR2B, FIS1, ENY2, METTL15, POLE4, GAPDH, METTL26, RPRD1A, PRP4K, TNIK, RGMB, CENPK, PCLAF, PIK3R1, PALS2, MSH6, PDIA6, YAF2, CNOT6L, NNT, FARS2, GNL3, PLP2, EEF1A1, FUBP1, RBBP7, KLHL23, CDIN1, MRPS18B, THUMPD3, N4BP2, COPS4, GUK1, CHD7, NUDT3, DHFR, MRPL12, PIGBOS1, MRPL24, CLDN2, RPS17, SNRPB, GLRX3, LYN, IL1RAPL2, WDR43, TM4SF5, PABPC1, PRIM1, EXOSC6, NT5C, SRSF11, GOLM2, PAWR, MCC, RPL21, PPP1R9A, FHL1, EGR1, NR5A2, BZW2, TSPAN7, ZNF704, UNC5C, RPL15, PNISR, H2AZ2, SH3BGRL2, SPATS2, LYAR, UBE2I, RBMX, RPS25, PARD3B, RANBP1, KHDRBS3, RPS24, PHIP, SSH2, VMP1, SORT1, RPS2, FAM133B, RPL35, CADM1, ANTKMT, PRSS23, CCT3, PSIP1, SPIDR, GPX2, MAP4K5, RPSA, TOPBP1, NME4, BTBD7, MYCBP, PSME1, LRIG1, SCML4, PSAT1, CFTR, MRPL55, TFRC, RPL28, RPL9, STXBP6, ATP11C, CNIH4, PSMB1, COMTD1, MYC, ECHS1, SF3A3, POLR2J, ZNF609, AGPAT5, ITPR2, FUS, ZFP36L1, HNRNPDL, BEX3, PTBP1, USP6NL, PRIM2, SATB1, IMP3, SLC35A3, EIF2D, RPA3, ARID5B, TPM1, ATRX, DNM3, STIM1, VCL, RPP40, RPL18A, C1QBP, HNRNPK, TMCO4, GPHN, PHB2, TFAM, RASAL2, CBR3, MYO1D, SMYD3, HELLS, MTHFD1L, EXOSC8, RANBP17, MORC2, MTHFD2L, SMIM19, LAMB1, TIPIN, RPL37A, SF3B3, UBAP2, NME1, NAALADL2, PRR11, PRKAR2A, TK1, NUDT21, RPS19BP1, COBLL1, USP48, RIDA, MTAP, ACSF2, TOMM20, FBXW7, RPS19, ETV6, RERE, GEMIN7, PPIA, DTD2, WDHD1, MED28, RPL35A, DCTPP1, ARID1B, ATP10B, DDX18, RPL36A, RPL5, UCK2, CASP8AP2, FAM124A, DNAJC9, ISOC2, HNRNPA3, MCM2, TPI1, ZBTB20, TIMM22, SRSF7, TIMCC, NOLC1, NOP16, SMC5, RPS3, HES6, MAP3K20, ZBTB38, RCC1, CDK14, PHTF2, MRPL36, KIF13A, MBD3, SERBP1, U2AF1, SRRM1, TBCA, BTF3L4, CINP, HNRNPA1, ME1, LDLRAD3, BTF3, UBTD2, EIF3J, NDUFB10, INO80, CCT8, NFKB1, SRBD1, ZC3H8, FTSJ3, CLSPN, HSP90AA1, EEF1G, NDUFS8, CENPH, KHDRBS1, EIF5A, PTMS, NAA15, MPHOSPH10, BMP2K, TLK1, PRDX1, THOC7, NCOA2, RAN, PTMA, GINS1, CERS4, FRYL, CACYBP, SOD1, UHRF2, SIDT1, NRG4, PSMB6, MRTO4, RBM3, U2SURP, TKT, SMC2, ERI3, SRPK2, REX1BD, CTNNAL1, USP7, CMSS1, RPL22, STOML2, CZIB, RPL26, SELENOH, IMMP2L, TYMS, SIGMAR1, PPIG, MAOA, CEP290, PNKD, RPL10, MIPOL1, SOX4, BANF1, WWOX, PABPC4, MICOS10, HSD17B10, THRAP3, MRPS2, EEF1B2, PTRH2, SMIM11, RBM8A, CCT6A, DNAJC2, ANTXR2, NSD3, RALY, TMEM9, MLLT3, MRPS28, UBE3D, MAP2K5, MRPL9, CCT5, GMPS, UBA2, COX4I1, CDK6, PSMB3, SNRPE, PPIF, SUZ12, NME2, NIPSNAP2, KNTC1, RPP30, CCDC12, TMEM11, TBC1D5, FEZ2, ADAMTS6, ZCCHC7, CHD6, MRPL40, HOXA6, PBX3, PRMT3, SMG6, NPNT, SMARCE1, HNRNPH3, NFE2L2, FAU, JUN, DOCK7, KARS1, CDKN3, PALLD, CAMTA1, PCNA, SEMA4D, DDAH1, MRTFB, ZNF146, SLC5A1, AMD1, MAZ, HDGF, RPL7, GART, AIMP1, MECOM, PHF5A, NME3, NUP153, EMC10, ZFP91, TECPR2, SSR2, RPS28, SAE1, SRSF1, CNNM2, TOMM7, MACIR, DNAJC19, PSMA2, LIG1, ALCAM, SLC6A11, ZNF711, BAZ1B, NAV2, AATF, PDE8A, PTPRK, NTN4, BRIP1, STMN1, TIMM9, CLDN15, CHD4, EHBP1, AHSA1, MDGA2, DSCAM, EIF2S2, CDCA7, FCHSD2, EXOSC5, PSMB9, CCDC34, MRPL37, PGAM1, TMX1, MBOAT2, EPHB2, CPSF6, WTAP, RPL19, PRCD, CAMK1D, TEX14, RPL27A, MRPL17, TCF4, GRIP1, PUM1, PABPN1, TRERF1, CCT2, PCNP, ENO1, HSPD1, MRPS25, FANCL, HSPE1, MRPS14, LDHB, PTPRG, NDUFAF8, TMEM87A, PFDN5, EFNA1, FDX2, APEX1, DENND1A, SMCO4, MEMO1, COMMD10, RPP21, FGFR2, YWHAQ, AXIN2, HMGA1, PAFAH1B3, SAP18, FAM135A, MCRIP2, ZRANB2, LSM5, SEH1L, UNG, MCM6, HAUS4, ABRACL, TUFT1, MRPL53, HNRNPF, RUVBL2, RPS3A, LARS1, MIB1, RPL23, GID8, SET, RPL10A, EEFSEC, NACA, OLA1, EIF3B, EIF3F, ZNF521, GPX1, SCAND1, LTV1, APP, FARSB, CES1, DNPH1, NOX1, XPO1, SSRP1, SIPA1L1, ZMYND11, ABCE1, SRSF6, NOPCHAP1, PSMD12, FANCD2, NSD2, BARD1, TMEM245, GOLIM4, RACK1, EPRS1, ZFHX3, EIF3A, DENR, CSTF3, RPL30, NOP58, ZRANB3

Column: mmc1.xlsx-TA-Unnamed_0
Genes (1527): TYMS, SMAD5, PALS2, SNRPC, RPS25, ELF2, MRTO4, DEPDC1B, UTP3, WEE1, NCOA2, SYNE2, PARP1, PABPC4, APBB2, SPIDR, ACO1, BARD1, THOC2, PDAP1, FBXO5, AXIN2, TRIM37, CLDN2, FARSB, PSMB9, CENPE, UBE2N, ARID1B, TOMM7, MAP3K21, NDUFA7, YWHAQ, RPL3, SLC25A13, EIF3J, SASS6, ATP10B, NPM3, HMGN1, HNRNPF, SEPTIN7, UBE2M, PDSS1, H1-5, POLQ, MIF, MRPS24, RRM2, PSMG2, DLGAP5, TBCD, IARS1, NCAPD3, RPL14, CENPP, SLC6A11, SRGAP2, MTFR2, RPS16, RSRC1, PCNT, TLK1, HSPE1, TMEM123, IFRD2, RPL15, RANGAP1, RPS29, MAGOH, DDX1, PRPF40A, DERL3, HACD3, CPNE3, ATPAF1, MRPS18B, RSRC2, PPA2, RPN2, HS2ST1, EWSR1, SNX5, CPSF2, ATF4, ATXN10, CLSPN, SLC4A4, MRPL37, DHX36, NEO1, ORC6, FASTKD4, PPIL1, IL1RAPL2, RPS11, SMARCA5, IPO11, PRRC2C, FAM133B, DNAJC11, TAF15, MIX23, UTRN, RHEB, CCT7, LARS1, RAN, ATAD2, PPP1R1B, ZCCHC17, DRAP1, NFIB, REEP4, MRPL21, RBM34, LRRC59, ARL15, PDSS2, SMC4, SMIM11, SATB2, RPL23, NASP, TOMM5, RPL35A, PRC1, RAD18, FARP1, NCAPD2, POLR2H, RANBP17, IPO7, DNM3, CHCHD3, ACBD6, EEA1, MRPS14, ARHGAP19, RPL22L1, GPAA1, EFTUD2, KIFC1, USP6NL, HNRNPA2B1, EEF1A1, FOXP1, RP9, OLA1, GATC, CASP1, B4GALNT3, PHTF2, ST3GAL5, SSR3, IDH2, STMN1, MARCKS, CAND1, RALY, METAP1, MRPL36, CDC16, FNIP1, APPBP2, CALM2, SNRPD1, GNL3, NOLC1, PPP2R5C, SMARCE1, NCAPG2, CHRAC1, SUMO3, PPIC, EIF5B, CC2D2A, RPS19, DUT, FIS1, VDAC2, DEK, SUGT1, CALU, PURB, GTF2F2, RPS14, HSP90AA1, TBL1XR1, RFX7, ZNF407, MMS22L, NME4, ARL6IP6, LLPH, RPL18, RPS27, SPDL1, SRSF4, CCNB2, NCOA7, AIMP2, PTPRA, NSRP1, U2SURP, ZNF148, CDIN1, PALLD, G0S2, PSMB3, LRRCC1, DNPH1, RSL1D1, GRSF1, DDHD1, NOC3L, ADISSP, SPC25, ZNF326, MTAP, SORBS2, GINS1, PKDCC, NUCB2, RWDD1, SLTM, HOXB4, LSM6, KRR1, MRPL27, TLN2, RPLP1, H1-1, RACGAP1, MRPS18C, TFAM, NDUFC2, PRR11, HOXA6, EIF3B, NEIL3, TIMM8A, PRRC2B, ST13, SMC5, USP14, ANLN, DBF4, SPAG5, PRCD, PTBP1, CDCA7, GABPB1, DPY30, KLHL23, SACK1D, ATP11C, TTLL12, EPRS1, CCDC167, EIF5A, LRPPRC, UBA52, CDK5RAP2, UBE2S, NOL7, GUK1, LMNA, MCM10, TMX1, PPIG, SF3B2, IARS2, POLA2, KNSTRN, HYCC1, ECT2, RBM10, SLIRP, CCDC12, DNAJC9, RHNO1, LNPK, GPATCH4, PPP1CC, STK38, UPF3A, POLD2, GPHN, RBBP6, INO80, PSMB4, LRBA, DIAPH3, SLC35A3, ILF2, TOPBP1, UBR5, EIF4A3, PGAM1, LCA5, DHFR, ZNF146, TMED2, NFKBIA, RASAL2, AIMP1, RUVBL2, PITPNC1, NCBP2, TRMT112, UBE2C, HEATR1, CD320, ZFPM2, ESCO2, DIS3, HNRNPR, AKAP7, SNRPB, CEP55, CSE1L, MET, GAPDH, IVNS1ABP, REX1BD, ADH5, MRPL30, TAF11, NHP2, CENPQ, GTSE1, NSD3, ZNF711, PLEKHA5, MRPS2, LRRC40, MRPS9, PLK4, CWC15, SSR4, HUWE1, NAP1L1, PIGR, CENPX, RPL24, PELP1, HNRNPAB, HMGXB4, METTL15, XPO5, CWC27, CMSS1, KNTC1, TCOF1, SF3B3, TBCA, TPR, MCRIP2, STIM1, HNRNPH3, HOXB3, UPF2, RPL21, AURKAIP1, RPL26, POLR2L, TSPAN3, MCM5, SMC6, GNA14, PCNA, MRPL24, ITPA, RPL19, TTC27, TOMM40, PAK1IP1, CHD7, CENPF, EZH2, SF3B5, SENP6, SNRPA1, CCT3, RPL35, CEP78, OARD1, ACACA, PRDX4, KIF14, ABCE1, AHSA1, PPP1R14B, EEF1E1, RPL12, TNPO1, NUP107, USP48, MGAT5, CBFB, NUCKS1, PTPRG, PSMD1, PIK3R1, TNRC6A, HYPK, CLASP2, TRAPPC9, DDX10, IRF2BP2, SRSF6, MRPL39, WWOX, BRAF, ASRGL1, BCLAF1, CNTRL, UBAP2, ARID4A, SMC3, ZNF280D, MED21, CES1, YY1, PPP2R5E, BRIX1, WASL, PBRM1, MYEF2, RPS28, GTF2A2, KNL1, AGPAT5, EIF3L, DDX27, PCLAF, MIB1, RBM3, HSPA4, FIRRM, UHRF2, SAP30, PCM1, UCHL3, SF3A3, BRCA1, EIF3F, RBFOX2, ATAD5, NRF1, ERI3, ASF1B, RPS21, CSDE1, CTDSPL2, KARS1, MTREX, TBC1D4, KIF11, EXOSC5, PLCH1, PTPRK, PRP4K, FANCM, CCNA2, SELENOW, APEX1, MIS18BP1, MRPL53, FBXW7, FHL1, BANF1, NIPSNAP2, HOXB7, BOD1L1, PNISR, TOMM20, RALGAPA2, RPL18A, GOLM2, PEBP1, NT5C, HNRNPM, CHTOP, SELENBP1, MAP3K20, ZCRB1, LEMD3, WWTR1, PTTG1, MAP3K4, RPP40, ANP32E, MGA, EIF2B3, TXNL4A, INIP, ESRRG, ANKRD17, MDGA2, CERS6, MYC, GDF15, SMARCC1, PTPRD, MCM4, NSL1, POLE3, GAS2L3, MRPS21, CDCA8, PRRC2A, CDK6, CDKN3, MAZ, MRPL35, RPL26L1, TOP2B, NAA25, SLC38A1, SLBP, FAM120A, RBPJ, ST7, PRKAR2A, FABP7, RPS12, NME2, SEH1L, PKP4, BEX3, SETD5, RAD50, PARD3B, MBD3, PLCL1, EIF3I, SH3BGRL2, ITGB3BP, RFC1, STIP1, CDK14, SRSF1, PSMB7, EHBP1, MAPKAP1, NNT, HSP90AB1, NIPAL1, RBM26, ACSF2, XPO1, DNAJA1, TIMCC, INCENP, PPIF, TUBB, TTLL5, PBDC1, COPS4, LSM3, BDP1, NUDC, CDC25B, NUP50, SON, SNRPD3, CSTF3, HSPD1, RFC3, TUBA1C, TEX10, RPRD1A, NFIA, MRPS7, HSPA14, CCAR1, RBM39, ZFHX3, BUB3, BMP2K, FCHSD2, CCT8, LSM5, CHP2, MPHOSPH8, RPS10, MDM4, PRMT1, ZNRF3, PSAT1, HLTF, PRDX1, RPLP0, TRMT6, UBE2V2, NCBP1, ROCK1, EEFSEC, UCK2, CCDC34, TK1, ANTKMT, PDZRN3, NUFIP1, PPIH, PGP, CENPM, CDK4, MYBL2, QSER1, NUBPL, POLE4, NDUFAF8, HMGB3, KPNA2, RBM27, CAPRIN1, PLP2, PHB1, EEF1G, PCBP1, WDHD1, PSMB5, CKS1B, NSD2, RAD51AP1, HAUS4, ARL6IP1, EIF3A, H2AZ2, TMEM70, KIF5B, SRRM1, FARS2, LDLRAD3, CDC42EP1, RPS5, DCTPP1, STT3B, MRPL11, SNRPF, TP53, FAM184A, RPL37A, KIF20B, WDR82, MAP3K5, CKAP2, EIF5, POLR2J, RPL11, IMMP2L, RAD21, FTSJ3, DDX23, RNF43, KIF4A, TIMM10B, CXXC5, SKA1, PHIP, ESF1, CCDC25, NPAS3, THADA, IMPDH2, NDE1, KNOP1, ZBTB11, GOLIM4, BPTF, ADGRL2, TRABD2A, HNRNPL, ZMYM4, PITX1, ZNF618, MAGOHB, RPS3, ZNF593, ARFIP1, WLS, FGFR4, RTF1, YBX3, EIF3E, DNAJC2, ZC3H8, SYNCRIP, LSM4, TRERF1, MZT1, RPL17, NUCLEOLIN, CTBP2, HSD17B12, CENPV, CLDN15, THOC7, GLRX3, MED13, PITX2, SNRPE, USP16, RPL8, SRSF7, HDAC2, SKA2, SGO2, PSMB6, SPC24, ATP5MC2, MCM7, CEP120, FAF1, CENPI, PAFAH1B3, ADNP, MIPOL1, LCLAT1, CACYBP, BOLA3, RRP15, HSPA9, CACHD1, SKAP2, PFKL, HELLS, NUP35, FANCD2, MPLKIP, TAF1D, MICOS10, GON7, GRIP1, DCP2, PTPN2, SINHCAF, HNRNPD, TDP1, SOX4, HMGB1, CKAP2L, TMEM11, MLLT10, POLA1, UBE3D, CCT4, CDCA4, ARFRP1, IQGAP1, KIF20A, LZIC, FEZ2, DDX46, FANCI, NOPCHAP1, SLC39A6, FUT9, CACNB2, DDX17, FANCL, TIAM1, FERMT1, HLCS, KIF18A, MRPL1, SMTN, TIPIN, HMGB2, USP1, TUFM, RPS18, TRIR, DYRK1A, LYAR, TRA2B, HCFC1, MTF2, BRD4, NEK2, EPHB2, PPIB, IGF1R, CAMKMT, BZW2, BRD7, MLLT3, TAF3, FAM111A, CCL25, FGFR2, MRPL18, RGMB, NIFK, MCMBP, KHDRBS1, SPTBN1, ATP8B1, CCND2, THAP12, MAML3, CZIB, FOXN3, NOP58, UBE3A, CKS2, REXO5, SIVA1, HNRNPA1, MRPL12, CALM3, SET, U2AF1, SLC25A10, ROBO1, PLAGL2, PSIP1, MRE11, FEN1, CEBPZ, MRPS12, LUC7L3, SRSF11, DTD2, VPS36, SREK1IP1, ZZZ3, PPIP5K2, NSMCE4A, RCC1, PAPOLA, DEPDC1, ZFP91, BLM, NUDT3, TNPO3, CDC5L, ARHGAP11A, NUDT21, ZRANB2, PHLPP1, SRPK1, LSM2, THRAP3, MRPL58, RBIS, MTHFD2L, DKC1, TMEM245, MEMO1, LRRC8D, NF1, SNRPG, NRIP1, NLN, RPA2, CCDC43, GTF2H5, SRSF3, ACP1, DDAH1, SUPT16H, CCDC59, SSRP1, MYO1D, SMCHD1, CCNB1, HDAC8, RPL22, ZNF521, MESD, SIGMAR1, ZWILCH, GSTM3, ZNF704, ANAPC1, HSPA8, EXOSC6, DDX5, EIF4B, MRPS16, DPYSL2, MASTL, NXT1, THUMPD3, FBL, RACK1, MTHFD1, MYO1B, NOP56, SPATS2, BORA, AFG2A, PARVA, FGD4, EPHB3, CHD2, EIF1B, CAMTA1, GMNN, CENPH, AHCTF1, GAR1, TMPO, SMC2, MYO10, PHF5A, NPNT, PFDN2, KIF18B, ZNF746, ZRANB3, DDX50, TIAL1, PSMD14, CEP192, ATL2, KHDRBS3, LARP7, PTGDR, PPFIBP1, N4BP2, UBA2, SLC5A1, DOCK1, ZFR, RRS1, EML4, CADM1, EXOSC4, SNRPA, PTMS, RPL13A, CNOT6L, RPL29, PDS5B, RPL23A, VEGFB, SCAF8, MRPS30, TPX2, MRPL13, WBP11, ELAVL1, USP10, PABPN1, ZNF207, NPM1, BUB1B, SUCLG2, WDR3, CCT5, RTN3, RBBP7, SRSF2, GTF3C6, CCDC14, MBTPS1, EPB41L2, NARS2, MORC2, MRPS28, RBM8A, C2CD5, PTPN4, HAT1, SLC43A3, ATIC, NUDT2, IGF2BP3, MYB, CAMK1D, SFPQ, GPR19, BCL11A, EIF4H, ATR, MBOAT2, RBBP4, SRSF10, NHSL1, ARGLU1, ADGRG7, EIF3H, BRCC3, BOLA1, RFC2, PSRC1, ME1, GPX2, PSMA7, SMYD3, CPSF1, GMPS, NR5A2, LUC7L2, E2F4, ASXL1, RPS3A, NFKB1, TGS1, MATR3, SNRNP70, RSL24D1, PSMG1, RAD51B, MRPS35, ST6GAL1, GALNT13, NFE2L2, ANKRD26, MRPS25, CEP83, UBE2T, R3HDM1, CHD4, NGDN, HAUS8, ZNF644, HNRNPC, PINX1, MRPL20, MTFP1, DOCK7, RPN1, NUP85, DTYMK, ARHGEF28, TRIP13, MYCBP2, MAOA, MPHOSPH10, HMMR, PSMD12, TRIM24, DENND1A, XRCC5, RPSA, ZBTB38, RPA3, GSPT1, SRM, EEF1D, PRIM2, TCP1, CHEK1, RPL37, UNC13B, NDUFS8, CNIH4, CBX1, TM4SF5, FIP1L1, POC1A, HSPH1, TEX14, TECR, CCDC77, PPID, FUS, NUP93, RPP30, RPS7, NUTF2, RPS23, ERH, RPS17, SCML4, TAC4, PRPF19, PCBD1, SNU13, LGR5, HMGA2, MORF4L1, EIF4G1, TPM1, TARDBP, HSP90B1, TARS1, BRIP1, NUF2, SF1, ACIN1, FDPS, KIF15, CENPS, C1QBP, PCNP, MANSC1, TKT, RAB13, PRMT3, RNASEH2C, AKAP1, EIF2A, YAF2, HNRNPU, NAV2, CCT6A, LTV1, CDC20, GPC4, AKR1B1, ADGRL3, SRP19, RPL10A, STOX2, NAALADL2, FHIT, HSD17B10, RPL5, FAM76B, CDCA3, CIT, CHD6, SCLT1, NDC1, SERBP1, PIAS2, TOP2A, MRPL23, POU2F1, ALMS1, RAD51, SCAF11, POC1B, MPC1, TFRC, GPSM2, RPS2, S100A10, POLR1H, FAM135A, SREBF2, CIP2A, ITGA1, UTP20, NUSAP1, CCDC18, NUP214, BRCA2, USP12, RRM1, NACA, PUM1, KIF23, PBK, MRPL4, RPL9, RPS4X, RFC4, SRSF9, MAST2, CENPW, CDK1, GRHL2, SEMA5A, PMF1, ITPR2, LSM8, RPL27A, HNRNPA3, EMC8, ZNF106, MRPL9, RPL6, MRPL28, SLC22A1, GEMIN7, PDS5A, AATF, TUT4, TIMM9, RPL31, XPO4, GMDS, SF3A1, UBN1, STARD13, MRPL33, STIL, SIPA1L1, MED28, WTAP, STXBP6, ENY2, SSB, RPP21, IGSF11, DDX39B, NOL8, MRPL40, TCERG1, L1TD1, TASOR2, LIN9, PHB2, MKI67, SOD1, MYBBP1A, TCF4, HDGF, SRRM2, GINS4, TOMM22, KYAT3, SLX4IP, ILF3, TMSB15A, TIMM50, EIF2S1, STOML2, MRPS26, MAD2L1, NAA15, SYPL1, BIRC5, CEP295, PRDX5, TMEM126A, HNRNPUL1, ELOB, SKP2, BTF3, PSMD7, RPS13, IMP3, RBL1, EEF1B2, MRPL51, METAP2, CSNK1G1, PNRC2, TFDP1, COMMD10, RTTN, HMGN2, CDCA2, PTMA, PRDX3, HNRNPK, FKBP4, RSF1, RPS8, SLC16A7, MRPL55, SREK1, SELENOH, UBE2I, MCM3, NUP153, EIF4E, E2F8, FOXM1, HMGA1, ATP5F1D, MACIR, TFB1M, EIF2S2, DNAJA2, PQBP1, NUDT1, SHROOM3, ARPC5L, URI1, AHCY, PARPBP, SAP18, LBR, MAPRE1, CDK13, PPP1R10, VGLL4, TNFRSF25, RPS15A, TMEM258, NOA1, CCT2, ZSWIM5, CENPA, LIG1, GLRX5, MYCBP, CEP57, ALCAM, DPYD, NUP205, CFTR, RIDA, TIMM22, BUB1, MCPH1, SNRPD2, RNPS1, PHC3, NUP37, USP15, KIF2C, GEN1, PUM2, KPNB1, RANBP1, SNRNP40, RPL36A, CEP128, PLK1, EXOSC8, PSPC1, CDV3, LRIG1, VRK1, PDE8A, JPT1, CTCF, EIF4A1, CREB1, MRPL57, PTEN, TRIM28, IFT81, CELF1, AURKB, EPB41L3, ARID1A, TTC3, PRPF38B, DAZAP1, ATRX, CENPC, WDR12, POLD3, MRPL50, SUZ12, SNRNP25, AURKA, DHX15, PHF14, SGO1, SCEL, PSMA3, MELK, USP7, HMGN5, ERCC6L, G3BP1, NCAPH, MRPL41, TTK, CENPK, PPM1G, NDUFB10, HNRNPUL2, RPS20, VCL, VMP1, STRBP, PBX3, CPSF6, SMC1A, LYRM4, CENPN, MDN1, PBX1, RASL11A, HES1, USP34, HNRNPH1, COQ7, CDK19, ATF7IP, ASPM, THRB, MPHOSPH6, ID3, DENR, RBM25, COMTD1, MTDH, UBALD2, PTRH2, UNC5C, ANKHD1, TIA1, UMPS, RNASEH2B, SDF2L1, FBXO27, TFCP2, PSMG4, BAZ1B, IPO5, CEBPD, PABPC1, HNRNPDL, UCHL5, LARP4, MAP4K5, SPTSSA, ERLIN1, RBMX, RERE, PDIA6, MRPL22, NUP155, PAK2, CEP135, CKAP5, KANSL1, SULT1C2, EGR1, HIKESHI, WDR43, SRBD1, TRIM59, TMA16, NSD1, PIN1, MDC1, MND1, CDC37, DICER1, KANK1, RPL7, PNN, ARID5B, BBX, G2E3, CDC27, TCF12, TRMT10C, PNKD, ASS1, SPCS2, SAE1, MSH6, TMED5, RPS19BP1, MRTFB, MRPL2, SRPK2, MCM6, PIH1D1, MRPL14, FUBP1, CRELD2, BCAS2, SCOC, NOX1, COXFA4, NCAPG, BTAF1, KAT6B, DNMT1, MECOM, CASP8AP2, FANCC, RPL30, EXO1, NDUFAF3, ERP29, OAT, RIF1, SND1, FKBP3, CBX5, RPS24, PCBP2, NME1, CCNF, COP1, SORCS1, NUDCD1, LAMB1, CELF2, XRN2, PLPPR1, DDX21, NME3, SNRNP200, SH3RF2, DYNLL1, TUBB4B, NDC80, TUFT1, PPIA, SLC9B1, AMD1, TPI1, CFDP1, FRYL, STAG1, RBX1, METTL23, ENO1, ATXN7L1, RUVBL1, ANP32B, ATF1, CNNM2, ANKRD28, JPT2, RPF2, KIF3B, RNASEH2A, ARID2, PDCD5, LIN54, PTCD3, LMNB1, SMCO4, CDCA5, ASH1L, NOP16, CHD1, RPS6, ZNF23, OXCT1, ZC3H13, EIF3D, CEP152, DDX18, EFNA5, MCC

Column: mmc1.xlsx-Early_AC-Unnamed_0
Genes (577): RPL22, CRACD, RPS15A, TMSB10, DIAPH2, MDGA2, MRPL55, CLDN8, CCDC91, CCT3, IPO5, HSPE1, NOLC1, RPS18, DPH6, EIF3A, NFIA, KIF5B, ISCA2, DENR, AUTS2, ACACA, RPS24, MYBBP1A, AK2, MRPS12, SCAND1, TMA16, RPL32, GUK1, THADA, RPP30, TRABD2A, MDH2, RPS29, DNPH1, MGAT5, MIF, PPIG, U2SURP, NME4, EFNA5, NDUFAB1, PUM1, NDUFA13, PAK1IP1, ARID1B, NME1, PRDX5, LARP4, RPS21, CDX2, PALLD, RPL37, ATE1, ERLN, CCND2, ZNF521, GPATCH2, MCRIP2, ARGLU1, TXN, MRPL20, AP1S1, EHF, USP6NL, MRPL21, CLINT1, PNKD, NHP2, STOML2, MPHOSPH10, RPL15, NDUFC2, PPA1, GMDS, NDUFS5, SNRPE, SLIRP, ATP5F1A, NDUFA8, DCAF8, PRMT1, MRPS14, NOL7, REX1BD, NDUFA2, IDH1, TIMM10, ATP5F1E, CPNE3, RPL27A, ADGRL2, SH3RF2, ECHS1, ABCE1, RPL8, ADGRG7, EIF3E, ATP5PD, BCKDHB, PCCA, GAPDH, EEF2, RPS10, THRAP3, PPIB, NAA15, MEF2C, CHRAC1, NDUFB11, OLA1, GAR1, PSMB1, RSL24D1, RPL24, CCL25, PBX1, EEF1G, CHCHD3, PDHB, DNAJC2, NDUFB9, NPM1, GPHN, RPL5, NDRG1, STIM1, GCNT2, MAML3, CFTR, PFDN5, CASP1, HSPD1, TBL1XR1, BOLA3, HES1, ILF2, RPL13A, GLRX3, SCML4, RPL10A, ATP5MC1, RPS12, TMEM147, RPL6, VPS13B, AURKAIP1, NOP16, UBE3D, TRERF1, NFIB, FAR1, HNRNPU, HNRNPK, C2CD5, HSPA9, ZCCHC7, SSR4, MRPL37, RPL18, EXOSC5, FBL, CCT4, RPS28, NAA25, NOP58, EEF1A1, TIMM8A, AKR1B10, TFB2M, HNRNPA3, GALNT18, PDSS1, SET, TRIO, MRPS2, RPS3, SULT1C2, EEF1D, PSMG4, ATP5MC2, RPL21, EEF1B2, PARD3B, SH3BGRL2, ZNF593, MYCBP2, AIMP1, EIF2B3, FHIT, ADK, FRYL, CDX1, IMP3, NDUFA10, KANK1, TNFRSF11A, UCHL3, RPP21, MECOM, PSMB6, IDH3B, SLC6A11, YBX3, SORBS2, TM9SF2, NFE2L2, NPC2, COX4I1, RPL28, SNRPD2, TIMCC, MRPS24, DNAJC11, ZSWIM5, RPL35A, MRPS7, DDX10, GDF15, METAP2, TOMM40, AIMP2, GPX2, ABHD11, PPIP5K2, NDUFAF3, EIF5A, RPS14, TM7SF3, RNF43, TCP1, PITPNC1, PPARGC1B, USP24, SNRPF, DNAJC19, ASRGL1, SELENBP1, ATP5F1D, RPS3A, RPS19, CFAP70, MRPL18, SLC4A4, ADH5, RPL7, HSD17B10, COMTD1, SUCLG2, TPI1, ARPC5L, SUCLG1, RBM8A, CACYBP, FBP1, PTPN4, ATRX, RASL11A, TOMM20, ST6GAL1, TPM1, RAB25, HIGD2A, TOMM5, EIF4A1, PALS2, CCT7, CACHD1, RPS8, TCF12, NME2, MRPL9, MIX23, ZMYM4, FARSB, SEMA5A, ATP5MC3, NDUFB10, RPL35, SSB, UBA52, RBM3, TXNRD1, FABP7, CCT2, RPS16, URAD, ANTKMT, SBF2, TMEM87A, CADPS2, NUBP2, ESRRG, RPL26L1, KDM7A, NOP56, RPL30, PRPF40A, PDE8A, LTV1, IGSF11, MOB3B, S100A10, SSR2, GOLIM4, VCL, EIF3D, RAB5IF, ATP10B, TFRC, SLC35G1, CES1, NDUFS7, UTP20, NT5C, DDX39B, RAD23B, PTPRD, RPL10, EIF3M, MRPS25, SDHC, MRPL23, RANBP1, RBM25, WLS, PNN, NEO1, FAM135A, CCT6A, PTGES2, SLC25A13, WASL, RPLP0, PLAGL2, ARL2, MRPS16, PAFAH1B3, BAIAP2L2, CWC27, HMGN5, NACA, RPL22L1, U2AF1, THAP4, ACSF2, IGF2BP3, MARCKS, TSGA10IP, PDE3A, FAU, LRPPRC, NDUFAF4, MRPS5, RPLP1, LDLRAD3, LUC7L3, MDN1, PIGR, PPIF, PHF14, VDAC2, DDX21, MPHOSPH8, CASK, MRPL11, HNRNPA1, PPIA, MRPL57, PPP1R14B, GSPT1, GLRX5, RPS2, NIFK, EIF3H, PIK3R1, ZZZ3, NNT, MRPS11, ADD3, EEF1E1, RPS11, TTC17, RPS6, WDR43, EPRS1, MRPS18B, CMBL, NDUFA7, ATP5F1C, ISOC2, PRMT3, ASS1, CCT8, ELOB, RWDD4, TRAPPC6A, NDUFS2, PTPRG, RPS17, EIF3K, FOXP1, PRKAR2A, CKB, RPS13, RPL23, COPS4, UQCRQ, DDX18, MTDH, SFPQ, PRDX3, NR1H4, HMGA2, PDZK1IP1, RIOK2, MPC1, MRPL36, CLDN15, C1QBP, SCEL, TM4SF5, HSPA4, MRPL12, EXOC6B, NDUFAF8, IMMP2L, G0S2, RPL26, DBI, PRP4K, SRSF7, RPS20, PSMA3, DNM3, PHB1, NDUFS3, RPS25, SEMA6D, RPS27, RPS19BP1, SYNCRIP, RPL14, NDUFB8, NCOA7, BANF1, ENO1, NDUFA12, RPL36A, ANKH, MATR3, RBIS, OPA1, MACIR, TUFT1, ATP5PO, TUFM, EIF3L, NDUFB7, AGPAT2, AIFM1, GSTP1, INO80, MAP3K5, RRP15, KIFAP3, MRPS28, MAP4K3, RPL12, TRMT112, FIS1, EML4, TOMM6, NQO1, PRDX1, PHB2, RPL19, ZRANB2, SNRPD1, CEBPD, RPS4X, NCOR1, RPL29, BCL2L15, AFG2A, ZNRF3, TKT, CERS6, NUCLEOLIN, RPSA, HNRNPAB, RSL1D1, NOPCHAP1, ACBD6, PRKG1, SATB2, ADGRL3, RBM39, TBC1D5, PLEKHA5, RPS7, RBM26, KIF13B, DRAP1, PPARG, RPL18A, ENOX2, NDUFS8, RPL37A, DPYD, TOMM7, LRBA, RPL23A, H2AZ2, SRSF9, THOC7, MRTO4, NAALADL2, RACK1, RPS23, RPL11, LARS1, LDHB, PLP2, RPL17, FGF13, EIF3F, ARFIP1, SDHB, HSP90AB1, SERBP1, PTMA, NDUFB6, RPL31, DDAH1, CLDN2, EIF4A3, MAGI3, TOMM22, SMIM11, CCT5, RALGAPA2, RFX7, ITGA2, EXOSC4, EPB41L3, PDSS2, TSPAN3, HNRNPH1, RPS5, NFKB1, JTB, BTF3, NDUFB5, RPL9, TEX14, PABPC1, MRPL17, URI1, FERMT1, MAOA, ABHD14B, RPL3, FUT8, SLC25A3, CNNM2, MED29, KTN1, SRSF3, MLLT3, PSMA7, PRELID1, THRB, OAT, NPM3, DKC1

Column: mmc1.xlsx-Intermediate_AC-Unnamed_0
Genes (180): SLC9A2, COX6A1, ROS1, TSPAN1, PPP2R3A, NDUFB2, LMO7, MB21D2, TIAM2, MTCH2, CES3, PAPSS2, ACADM, ATP5MK, FHIP1A, MAP7D2, ABCC5, ATP5ME, SLC26A3, SLC30A10, EPDR1, PLCE1, SLC20A1, STOM, S100A12, ATP5F1C, DMBT1, CISD3, SLC37A2, FAM241A, ACAA2, KDM7A, NDUFB6, ADH1A, GNAQ, ATP2B1, ARHGEF3, KLF8, MICAL2, THAP4, ANKH, IL6ST, ANKRD13C, ACSBG1, NDRG1, ATP5MC1, NDUFB5, TRAK2, FAM13A, S100A6, ATP5MJ, ASAP1, FAM234A, IL1R1, CISD1, CLIC5, SLC16A1, REXO2, ATP5MC3, MS4A12, FLNB, MAP3K13, CA1, FRK, SQOR, AK2, CKB, HADHA, TSPAN8, LGR4, PLAC8, CHCHD10, STK17B, DBI, ENTPD5, ATP1A1, TMEM131, GLUD1, S100G, ATP5F1A, MGST1, MARCHF3, TRPM6, ATP5MG, LGALS3, OSBPL1A, RCAN1, EPHX1, MGST3, WARS1, UQCRQ, OCIAD2, LAMA3, EREG, DENND1B, TAOK3, FA2H, RARRES2, FNIP2, PRLR, A1CF, ADK, ATP5IF1, NDUFA6, PRAP1, ALAS1, GSTP1, CCSER1, CKMT1B, SLC6A8, CHPT1, BCL2L15, AIFM2, NDUFA12, GRAMD2B, VPS13A, SRGAP1, HK2, NDUFS5, VPS13D, ATP8A1, PPP1R14D, CPQ, SNRK, SLC26A2, TSPAN33, RNF152, HADH, AHCYL2, GNG2, MYO1A, CDH17, CPNE8, OPA1, MALL, BCL2L13, S100A8, LRRC19, LURAP1L, BDH1, SNX13, GALM, DHRS11, GLS, SKIL, NOXA1, SMPDL3A, SDHA, MAPK4, PRKG1, PIK3C2A, RAPH1, PIWIL2, CDKAL1, SLC51B, PLGRKT, AGPAT2, TMEM65, GPNMB, GDPD3, AKR1B10, PRSS12, CA12, FGF13, PARP4, EPS8, HSD11B2, SLC5A3, PDE3A, KRT5, DPF3, PAQR8, P3H2, CAST, PDE4D, PLS1, CMBL, NDUFA13, AKAP13, ATP5MF
